Paper: PMC10709323
Gene lists read by software from the paper's tables and supplementary files (Rummagene). Names were converted to human gene symbols, whatever the organism studied; row order is not kept.

Column: 41467_2023_43974_MOESM4_ESM.xlsx-Sheet1-Supplementary_Data_1_Top_differentially_expressed_mRNAs_between_the_MSS_EMT_subtype_and_non-MSS_EMT_subtypes_in_the_TCGA_cohort
Caption: lncRNA regulatory network using an integrative network analysis based on top DE mRNAs (Fig. **1**)  Supplementary Data 1
Genes (1557): ARHGEF10, H2BC5, CLEC11A, KIT, RAB40B, FEN1, TIMP3, SACK1H, NREP, FMNL3, PCYT2, SPC25, RUSC2, THBS1, ZNF165, LCN2, PLXNC1, FBN1, CHAC1, ESPL1, CD99, CENPM, SCARF2, NISCH, NAA20, IQGAP3, DAB2, CBX3, TCEAL1, SERPINF1, MARVELD1, MNX1, DCAF13, C1orf162, MELK, GIMAP8, CDC45, ECT2, DBI, CENPA, PEX7, SPAG1, IKBKE, RNASEH2A, PKMYT1, DMPK, CKS2, MAP3K3, TGFB1I1, CAV1, ZC3H12A, INAFM1, TENT5B, ACAT2, FLNC, TLR4, P3H3, NNMT, LIX1L, TECR, DPT, MRTO4, TROAP, BACE1, PLXDC1, F11R, AURKB, GGT5, CENPH, CAMK1D, MAFB, SMOC2, ARHGEF25, NXN, MCM3, MYBL2, KCNE4, PID1, ROR2, ABHD17C, PTPRM, CD302, ISLR, FBXL7, ERBB3, YWHAZ, CXCL1, DDR2, MEGF8, PTGS1, ARHGAP39, CYCS, FOXF2, ARRDC1, THY1, SRF, STX3, FRMD6, TAGLN2, MCM2, PTPN14, DOCK8, CCR7, ADRM1, PPP4C, PA2G4, BEX4, NHSL3, FGFR1, STARD10, CNKSR1, TMEM45B, NOP2, ZNF467, PSMA5, EPS8L3, TNRC6C, DLC1, GEM, BRI3BP, ZFHX3, CD37, ADH1B, SAMD10, SELENOM, SRPX, DACT3, MAGEH1, PLS1, CD99L2, C1S, TBC1D9, PLEKHG2, MXRA8, RAMP3, SNAI2, NARS1, PGK1, GAMT, COPZ2, F2RL3, THBS4, CDCA8, LZTS1, TCEAL4, SH2D3A, SERPING1, RASSF3, GRTP1, UTRN, CHRDL2, MYADM, NDN, MPZL3, TUBB6, CDKN3, TOX, SH3BP5, FLI1, CDH5, EPB41L2, BAK1, TFAP2A, RACGAP1, THBD, AXL, MSC, PDLIM3, RHOB, DCHS1, GADD45B, LTBP2, PRRX1, PRELP, FANCI, NLGN2, DES, NRP2, E2F8, VPREB3, RMI2, KLHL42, SDC1, PRKACB, ZMIZ1, MND1, MN1, TEF, TLN1, DNAJB11, ANGPTL2, TSC22D3, SORD, TRMT6, HOOK1, RBFOX2, ICA1, B3GNT3, CTIF, TPMT, SORBS1, BUB1B, EBF4, NDC1, YARS1, HTRA3, LOX, CEP55, FAM13B, SKI, QKI, MAP3K20, SSC5D, CHAF1B, TEK, CNN1, KLF10, RBMS1, OLFML3, SH3RF1, DTX1, CDH11, ENTPD1, TNS2, GPX7, AP1S2, ZNF532, ACTN1, DHCR7, SLC35A2, FAAH, TSPAN7, RCSD1, ID1, SEC23B, C6orf132, CLIC2, GIMAP6, SLC29A2, DEPDC1, LAMB3, PLK1, SOX18, PGM5, ORC1, CCDC86, RTKN, RGS5, SCARA3, PCOLCE, CMKLR1, FLNA, MYL12B, ADAP2, MMP2, CCSER2, LMOD1, S100A16, GUCY1A1, TECPR2, IGFBP5, C4B, THBS2, HIPK3, ANXA3, HOPX, FXYD6, GPR34, TCP11L1, FKBP5, CSPG4, CPXM2, TFDP2, WWC3, ID4, DYSF, RAI14, CDH1, ITPR3, CRYAB, USP43, C1QTNF1, ARMCX1, BASP1, NRROS, EZH1, CAVIN3, OGN, TMEM41A, MRPS35, CYB5B, DTX3, GLIPR1, NME1, HMGCR, COL6A2, CCNF, PDCD6, SH3RF3, RHOQ, AP1S1, RCAN2, CELF2, GPNMB, A2M, CERCAM, MSN, ENOPH1, CKAP2L, CASP7, DSCC1, PDIA3, C1RL, DKC1, BGN, NUDT15, TYMS, CSF2RB, RNASE6, PIK3R1, PDGFRA, SEC23A, BARX1, NCKAP1L, SLC26A6, VEGFC, ATAD3B, OIP5, B3GNT9, LRRC1, NR2F2, MMP19, SELENOP, PLTP, CACNA1H, TMT1A, COL15A1, CAB39L, NR2F1, ITPR1, PRNP, PDGFD, AP1G2, ACKR1, NUSAP1, APOLD1, PEA15, PARD6B, TMEM62, CKS1B, TUBA1A, XYLT1, FMOD, RIDA, JMY, DSTN, GNL3, EPCAM, ADGRL4, AP1M2, HOOK3, RGL1, TMEM63B, PPIA, PCDH17, SMO, KRT8, ARSB, ITGA5, TRABD, HSPE1, DPYSL3, GOT1, MICAL2, CRTC3, ANXA4, HSBP1L1, TRAM2, VASN, TOP1, CRTAP, ELF3, NDFIP2, RHOV, WASF1, TPST1, CYYR1, KPNA2, PKD1, KLF9, HEYL, BZW2, ANTXR2, CAMSAP3, FOXN3, CA11, CDT1, RPS6KA2, LRRC45, PKM, ZNF516, SACK1D, HSPB8, CCT8, H2AZ1, ALDH1A3, PAM, PSMA4, CENPN, EFNA3, FA2H, KCNK1, PLN, ST14, TACC3, TACC1, TLE4, DHCR24, RAD51AP1, SFRP2, COA6, SKA3, LPAR2, NIBAN1, ELK3, STAP2, GSTO2, ZNF362, PHLDA2, TOMM40, RASSF7, RBPMS2, CHST7, GIMAP4, TGFB3, MSRB3, SIM2, MITF, LAMA2, ALG3, SHMT2, RASSF2, SOX9, SPINT2, DYNC2I2, PPM1M, RECQL4, PHLDB2, GFPT2, PLSCR4, SLC7A11, SYT11, LAD1, PARVA, CAPN6, GPSM1, CH25H, TSHZ2, ALAS1, SERPINE2, MAOB, GNAI2, NUP37, LY86, TXNIP, PDZK1IP1, PMP22, CSTF2, MIX23, MPHOSPH6, SLC2A1, KIF15, GPR183, BCL2L1, SLC22A17, RASEF, TTC28, RAB25, MOB3A, CD248, HTATIP2, ITGB1, SCD5, AMOTL1, CREBRF, VPS35L, SLIT3, CHRDL1, CDCA5, SNRPF, LSP1, NATD1, HSPA2, SDC3, COX7A1, VCAM1, MACF1, OSBPL3, CCL19, MSMO1, ARHGEF16, RAB3IL1, HIC1, EBP, TIMP2, CENPX, LEF1, SLC50A1, OLFML2B, PRR15L, TMPRSS4, PSMG3, PCNA, PLPP1, ENO1, RAD51, EVC, KCNMB1, RASA3, SFRP1, FRZB, NFIX, CES1, TPRN, SSPN, MAPK13, KIFC1, PALM, AHNAK, ADCY9, NIPAL1, PRKD3, PBXIP1, CCN2, SESN3, ECHS1, ASB2, MAP1A, TMEM204, SLC4A11, SAMD4A, CALD1, CD34, PDGFC, IQSEC1, SNRPG, CALCOCO1, ZHX2, CLDN4, PBX1, CYTH3, COX5A, CTSO, KCND3, CBX6, KIRREL1, CPED1, ARHGAP11A, KLHL5, FAM110A, HJURP, BICC1, CYFIP2, TBC1D1, RFC3, RAMP2, HMGA1, ANXA6, RAB23, APBB1, TRAF4, CFL2, IL33, ITM2A, PLAC9, HSPG2, SNRPC, DPYSL2, KLF5, FKBP4, ETS1, EPS8L2, MYH11, BIRC5, ADAMTSL4, SASH1, KLHDC8B, FZD4, SNRPB, CCL20, GNAZ, DENND2B, EFEMP1, MRAS, PODN, ABI3BP, CDK1, ARB2A, EBF1, DNAJC15, RCN3, EPS8L1, PLXDC2, FBXO32, GZMK, EHD2, TUBB4B, HIP1, SLC16A4, TJP3, HDAC4, KIF18B, RASSF6, NPR2, FBLN5, LTBP4, SH3BGRL, CDC25A, SH2D4A, GFUS, RGMB, SNX18, CHST1, NIN, AHDC1, TSPAN13, BAIAP2L1, ELMO3, PHLDB1, MCM4, PIP4K2A, CCNB1, ZCCHC24, GGCT, FAM20C, MYO19, PSMB8, JAM3, DLGAP5, LHFPL2, ICAM2, CFH, UBE2E2, NXT2, ARHGEF15, LGALS1, PAICS, LAYN, IGIP, MRPL15, ZBTB4, CMTM8, AIFM1, RNF122, CASP6, ABHD3, KCTD12, POLD2, CRACR2B, CORO2A, DACT1, SMPD1, CDC25C, CD109, RCE1, POC1A, ARRDC3, TXNDC17, RNPEP, IL34, TIMELESS, DECR1, ZNF134, NHERF1, ATP1B1, HDGF, FNDC1, LPP, OGFRL1, CDK14, RRP9, FOLR2, HABP4, FZD8, MRPL14, S1PR3, ITGA7, FBLN2, TSPAN2, MAPK8IP1, SLC25A22, TMEM47, PCNX1, TSPAN18, CLIC1, KIF11, SPSB1, FILIP1L, HSD11B1, PIP4P2, ESRRA, CHN1, AURKA, CD2AP, RNF24, RARRES2, SLC1A5, WBP1L, SH3PXD2A, AHNAK2, FOXF1, EGR2, LPAR1, ASPN, CDC42BPG, PRR15, ROBO1, MRPS5, PSAT1, TMEM119, SPAG5, MPEG1, SLC16A2, JAM2, MID2, C6orf136, TPX2, PNMA1, CCL21, KCTD10, PAPLN, CLIC4, IKZF1, SHISA4, PPP1R12B, JAZF1, NT5C3A, MYLK, CRYBG3, PIP5K1C, DIPK1A, ATP5F1B, RNF144A, GNG2, TC2N, SEMA4G, LRRC32, CSRP1, TMEM131L, F2R, MGP, ANLN, PBK, POU2F2, WDR45B, GAS1, MTCL2, RAB12, GYPC, GLT8D2, MYL9, EFNA4, SMARCA2, TNS1, PTGIS, ACTA2, SLC45A4, ZBTB47, BCL6B, TMPO, PRKCB, ARID5A, PPP1R18, NUF2, FZD1, PDE3A, RNF130, CD93, BSPRY, PERP, FNBP1, TLE2, ZDHHC9, CSF1R, SLC39A11, ACTG2, PKP3, CCN3, TUFT1, LOXL1, CENPU, KIF2C, TMEM54, IRF2BPL, CLMP, MMP15, MS4A6A, FGD1, NANS, MAP7D1, IQANK1, CTF1, TCEAL3, CLIP3, LAMB2, PDK4, BUB1, RTL8B, GASK1B, CCL11, CSGALNACT2, MEF2D, CSTB, PRSS3, ERC1, PLPPR2, LHFPL6, SMIM3, TAGLN, GMNN, BIK, SPARC, COL4A2, ROR1, DIP2C, CYB561, FN1, ZWINT, ACACB, SMIM10, SLCO2A1, SETD7, DUSP1, TMEM88, COL1A2, JPT1, CCNB2, DKK3, CREB3L2, PKD2, TMEM208, DDAH1, ITGAM, GXYLT2, SFRP4, CCDC88A, GJA4, IDH1, PNKD, RSPO3, ZMYND19, ITGA1, FGD5, EPAS1, MS4A7, SOD3, PPP1R14A, LAMB1, DIXDC1, MCM7, VAMP8, DEPP1, JUP, TPSAB1, CCNA2, MTR, ANKRD50, ITGA9, CCN4, TSHZ1, BICDL2, PRRG2, TAFA5, RRM2, SYNPO2, CHST15, COL5A1, CGN, PTGDS, APOD, GIMAP7, GPC6, ATXN1, NCAPH, MMRN2, DOK4, AFAP1, PIK3CD, RAD54L, UBE2C, GPR155, FAXDC2, MST1R, LYPLA2, APLNR, CCT5, CCDC50, PPP1R16A, GPR68, NAV1, NUMBL, GPT2, KNSTRN, RGMA, SMTN, ZYX, TSPAN9, CNDP2, DCN, NOTCH3, CD200, PRUNE2, NFIA, ANTXR1, GINS2, PLEK2, SNRPD1, NES, DENND5A, PTCH1, KIF18A, SLFN11, EIF2S2, PI4K2B, ATP8B2, MAP1B, S1PR1, MUC13, SGCE, ELMO1, ITGA11, BEX3, MYCT1, SLBP, OLFML1, IGFBP6, COX6C, NEXN, PROS1, MEF2A, NUAK1, TACR2, CNRIP1, TMEM245, PREX1, CDS1, ASPM, VIM, MATN2, SNRPA1, PLPP3, GINS1, TGFBR1, ABL1, HCFC2, KCTD15, MRPL13, TMEM43, IRAG1, IGFBP7, EFEMP2, NFIC, SAPCD2, TXNDC15, MYO5B, FZD7, CXCL3, TSEN54, TAMALIN, SPINT1, EXOSC4, EIF4E3, MBNL1, MGST2, NID2, ERLN, PCDHGC3, ALDH1B1, FSTL1, GUCY1B1, ACKR3, JPH2, TNC, ELN, CTSF, WIPF1, STK39, ILF2, GYG1, SPART, HSPB7, PPP1CA, MTX2, VPS25, EDNRA, SPON1, PLEKHG6, TOMM34, MAPRE2, AFAP1L1, LATS2, NR3C1, SYDE1, RGS2, IL1R1, NFATC1, THBS3, ABCA3, PJA2, TNK1, ECM2, CARMIL1, TEAD1, MLLT11, RCC1, SKA1, MEF2C, TGFBR3, RASD2, EID1, PDE4B, SNRK, KCNJ8, HTRA1, TCF7L1, NR2F6, PTGFRN, SVIL, MZT1, BMERB1, C1orf53, CCND2, COL8A1, PGD, MYLIP, AGPAT2, COX6A1, TPM1, SHANK3, MANF, DUS1L, COL14A1, MSR1, NR4A3, PPIF, TTLL12, GSN, SRPX2, CFD, KLF11, RIN3, CLSPN, HOXA5, C7, C4A, NEURL1B, CALHM2, PRXL2B, IDI1, SCD, COL16A1, RAB34, DTYMK, MFAP4, RAB31, ADPRH, HDAC5, NOTCH2, PTPRB, PLAGL1, MTHFD2, SMARCA1, MAN1C1, FXYD3, CMTM3, FERMT2, GALNT3, ZMAT3, ARPC5L, VEGFA, KIF4A, SGCB, GPX3, MFGE8, PDZRN3, CRISPLD2, ZNF853, FBLN1, GNAI1, SYNM, CHST3, CCT3, FBXL6, CAVIN2, ARRDC4, SH3PXD2B, EZH2, BCAP31, PCDH7, ANKEF1, RASL12, HSPA12B, TNXB, CEP68, SEMA3C, NCAPG, PLLP, CRB3, EHD3, NAPRT, MROH6, SATB1, EVI2A, CCN1, INAFM2, IL10RA, TMC4, EIF6, AKAP12, CCDC9B, HOXB4, RPS6KA1, PXDN, DOCK11, DIPK2B, S1PR2, HMMR, TUBA1C, ACVRL1, KDF1, COL8A2, F2RL2, ARHGEF39, TSPYL4, FIBIN, NACC2, NCAPG2, RERG, PLPP2, COL3A1, DST, C3, CBLC, GABARAPL1, PALLD, ITPKB, SMAGP, PNP, C11orf96, TGFBI, MAP7, PTN, RTL8C, RHPN1, KANK2, MTSS2, CLEC14A, CNTNAP1, ELOVL5, GRHL2, FRK, SPIRE2, ATP5MC3, SLC25A10, TMEM184A, MILR1, P2RY8, LNPEP, CENPF, SELP, MDFIC, CAVIN1, OVOL2, MCM10, ESRP1, ABCA1, DNAJB4, IRF6, GIPC1, SHC2, SLC67A1, CYP1B1, TSPAN3, CPA3, CAP2, SCMH1, PHLDA3, LIMS2, EPHA2, FAP, FYCO1, RAB17, STAB1, ZNF25, LRP1, LAMA4, PYCR1, ADARB1, GNG11, ZEB1, WWTR1, FAM117A, HSPD1, TIE1, STIL, CLDN5, CDC42EP3, CYC1, F13A1, YDJC, PALD1, GPC3, TBC1D2B, FHL3, SDC2, KLF7, TSPYL5, LTBP1, VWF, CASTOR2, MAL2, VCL, FOXS1, KRT19, SLMAP, E2F2, UQCRC1, RCBTB2, LSM4, ATAD3A, HDAC1, ARMCX2, PCLAF, RIPOR1, PDLIM7, MTFR2, PDLIM4, ITPA, RBM47, FMNL1, AUP1, CDCA3, ADAP1, LMO7, CLDN7, AKT3, ST3GAL4, ERO1A, E2F1, MYH14, PPP1R16B, PCDH18, RFC4, NCKAP5L, GSS, ARL6IP1, CPE, EML1, DDR1, SELENOI, LPCAT4, CLU, CLSTN3, CPXM1, VEGFB, KRT18, DNAAF9, TPM2, SLC52A2, KRTCAP3, HDHD3, HSPB6, KIF22, PTTG1, GRB7, ZEB2, PRSS23, SYNPO, DSN1, GNB4, RBPMS, NECTIN4, NCS1, FGF7, CNN3, DDRGK1, TSPYL2, EFHD2, CITED2, GREM1, SMARCD3, ASAP3, ADAMTS1, TCF4, PAFAH1B3, GALE, PRC1, ELOVL1, FOXM1, LDB2, ADGRF5, HOXA3, PLEKHA4, ARHGAP31, PTGES2, AEBP1, CBX7, STAT5B, DUSP3, DAAM2, TONSL, ENAH, LBH, PECAM1, LLGL2, UBE2T, PARD3B, SH3YL1, SPR, UCHL1, RHOJ, EMP3, RAI2, EGR3, SH2D3C, ILK, PIK3IP1, NDC80, NDST1, COL1A1, SLC52A3, TSHZ3, TRIP13, RAB5IF, ZWILCH, MVD, AOC3, PXMP2, SOCS5, GAB1, STXBP2, LUM, RFTN1, PKIG, CDCP1, UCHL3, BAG2, TTK, TSPAN4, SEMA3G, CXCR4, SLC25A39, DNAJB5, EXOSC8, HPRT1, IGFBP4, CALCRL, TUBG2, PDE5A, ATAD2, CSF1, ENPP2, OSBPL1A, SLC12A4, ADAM19, MISP3, TTC39A, RDX, PEAK1, TIMCC, CYBRD1, INMT, MEDAG, FCMR, LMCD1, RFLNB, CPQ, RIPK4, WWC1, PTPRS, MOXD1, EMILIN1, SIX2, MYO5A, BID, TRIM15, ATP6V0B, TXN, PRELID3B, SGO1, HVCN1, CHMP4C, LTBP3, EVI2B, RHPN2, CCDC80, CD81, PRKCZ, EPB41L4B, EVL, CYRIA, H3C10, THEM6, PIM3, SEMA6B, CRIM1, TALDO1, GJA1, GPR39, OSTM1, SNX29, VCAN, PSPH, MARVELD3, JCAD, IL6ST, MAD2L1, CLEC2B, NRP1, PACS1, CASP3, ENG, HMBS, TSPO, SFN, MXRA7, STOM, NTN1, TIMP1, IL3RA, PLEKHO2, PPP1R12A, HEG1, TPI1, TMX4, SPARCL1, PLEKHO1, ATP2B4, DTL, RBP5, PRRG4, CYGB, EFHD1, EDNRB, NEK2, SPOCK1, CCDC102A, ASF1B, HAND2, TGFB1, ECSCR, PDGFRB, CCDC3, CYTH4, PRSS16, TK1, CDC20, C1orf210, CCDC69, TST, LSR, BPNT1, ELOVL6, PRKAR2B, ADGRG1, ENTPD6, WLS, EFNA1, ARHGEF6, SDCBP2, SHROOM3, MYH10, CLEC3B, MAF, RASIP1, ADGRL2, EOGT, MAP3K21, RRAD, KCNH2, TBKBP1, A4GALT, CXCL12, NMI, FHL1, FGL2, OVOL1, GLIS2, OSBPL5, BCL6, SUN2, VASH1, FAM78A, PPP1R12C, ST6GALNAC6, MARCKSL1, STARD13, LAMC1, PRSS22, LRIG1, ESRP2, OCIAD2, C1R, GTSE1, POLR2H, INAVA, STX2, TNFSF12, IGSF9, TWSG1, TGFBR2, FANCA, PBX3, GPX8, USH1C, EHF, EZR, MFAP5, TOR1AIP1, DIO2, OMD, SLC24A3, PRAF2, ARHGEF17, CCT6A, EPN3, SLC37A1, EMCN, NSDHL, NID1, COL6A1, ZHX3, MIS18A, FYN, DDX39A, FKBP7, PRDX5, LDOC1, SULF1, COL6A3, ECRG4, MGME1, ORC6, PSMD14, MARVELD2, CTSK, SNRPN, SLC3A2, PLK4, PDPN, GLIPR2, RBBP8, ADGRA2, SEMA4C, MRPL12, TMEM125, MRGPRF

Column: 41467_2023_43974_MOESM6_ESM.xlsx-ceRNA-Unnamed_3; 41467_2023_43974_MOESM6_ESM.xlsx-ceRNA-Unnamed_4
Caption: manner by directly targeting downstream genes, as indicated by the ENCORI database (Supplementary Data **3**)  Supplementary Data 3
Genes (42): RNF216, RNF40, PCDH1, PPP1R9B, TLNRD1, PATL1, GTPBP1, GIT1, TRABD, GPRIN1, CELSR2, SRRM2, EIF4G1, CHD4, BAZ2A, LAMTOR1, MARK2, EPB41L1, MAP2K7, CBX7, LMX1B, PABPN1, DMWD, E2F3, NRSN2, AKT2, NAA60, APLN, AGAP2, MAPK3, PA2G4, SLC7A6, SOBP, SETD5, REEP6, PXN, URM1, SSNA1, SH2B1, CACNG4, MBD6, COPE

Column: 41467_2023_43974_MOESM6_ESM.xlsx-RBP_RNA_binding_protein-Unnamed_0
Caption: manner by directly targeting downstream genes, as indicated by the ENCORI database (Supplementary Data **3**)  Supplementary Data 3
Genes (25): TENT4B, LIN28B, NOP56, SRSF3, ADAR, CSTF2T, FXR1, RBFOX2, DGCR8, RC3H1, DICER1, SRSF10, UPF1, ELAVL1, TARDBP, DKC1, EIF4A3, DDX54, FUS, SRSF1, CAPRIN1, IGF2BP2, RBM5, LIN28A, CNBP
